Paper: PMC10280868
Gene lists read by software from the paper's tables and supplementary files (Rummagene). Names were converted to human gene symbols, whatever the organism studied; row order is not kept.

Column: 12957_2023_Article_3074.pdf-5-Protein
Genes (12): SATB2, ERBB2, MUC1, KRT7, MUC2, WT1, MT-CO2, GATA3, PAX8, CDX2, PIP, NCAM1
